Paper: PMC12891518 (part 2 of 3)
Source: Rummagene, which extracts columns of genes from supplementary tables. Genes are given as human symbols even where the study used another organism, and not in the table's order.

Column: 41523_2025_888_MOESM3_ESM.xlsx-Genes_in_screen-Gene
Genes (1405): AAMP, ABHD8, ABI3BP, ABRAXAS1, ACAT1, ACO2, ACOT12, ACTN1, ADAM15, ADAM29, ADAMTS15, ADAMTS9, ADAP2, ADCY3, ADCY9, ADGRA2, ADGRD2, ADGRG7, ADIPOR1, ADRB3, ADSL, ADSS1, AFF4, AHI1, AHRR, AKAP1, AKAP12, AKAP7, AKAP9, AKR1C1, AKR1C2, AKR1C3, AKR1C4, AKR1C8, AKT1, AKTIP, ALK, ALS2CL, ALX1, AMDHD2, AMFR, ANKFN1, ANKIB1, ANKLE1, ANKRD16, ANKRD34A, ANKRD34B, ANKRD35, ANKRD55, ANO1, ANO8, ANP32E, ANXA11, ANXA13, AOPEP, AOX1, AP2A2, AP4B1, AP5B1, APC, APH1A, APLNR, APOBEC3A, APOBEC3B, APOBEC3D, APOBEC3F, APOC1, AQP4, AQR, ARCN1, ARHGAP18, ARHGAP27, ARHGAP32, ARHGDIB, ARHGEF19, ARID2, ARL17A, ARL17B, ARL8B, ARMC3, ARMC6, ARPC2, ARRDC3, ASB13, ASB4, ASCC2, ASCL2, ASTN2, ATAD2, ATAD5, ATE1, ATF4, ATF7IP, ATG10, ATM, ATP13A1, ATP2B4, ATP5F1A, ATP5ME, ATP6V0A1, ATR, ATXN1, ATXN10, ATXN7, AZGP1, AZI2, AZIN1, B2M, B3GNT2, B3GNT4, BABAM1, BAG3, BAIAP2L2, BANF1, BARX2, BAZ1B, BBS1, BBS2, BCKDHB, BCL2L15, BDH2, BECN1, BEST2, BHLHE40, BICDL1, BMI1, BOLA1, BORCS8, BORCS8-MEF2B, BRCA1, BRCA2, BRD9, BRF2, BRIP1, BRIX1, BRMS1, BTN2A1, BTN2A2, BTN3A1, BTN3A2, BZW1, C11orf65, C11orf68, C16orf95, C1QTNF1, C21orf91, C22orf31, C5orf15, CACNA1A, CADPS, CALML3, CALML5, CALR, CANT1, CAPNS2, CARD10, CASD1, CASKIN1, CASP10, CASP8, CASZ1, CATSPER2, CATSPERB, CATSPERT, CAVIN1, CBX2, CBX4, CBX6, CBX8, CBY1, CCDC117, CCDC12, CCDC127, CCDC170, CCDC18, CCDC38, CCDC40, CCDC43, CCDC87, CCDC88C, CCDC91, CCHCR1, CCND1, CCNE1, CCNF, CCR10, CCR2, CCT3, CCT4, CCT6A, CCT7, CCT8, CD151, CD160, CD2, CD274, CD58, CDC25A, CDC27, CDC40, CDC5L, CDCA7, CDCA7L, CDH1, CDH2, CDHR5, CDK4, CDK5RAP3, CDKAL1, CDKN2A, CDYL2, CEND1, CENPO, CENPS, CENPS-CORT, CES1, CFAP251, CFL1, CFLAR, CHD1L, CHD4, CHD9, CHEK1, CHEK2, CHID1, CHML, CHMP2A, CHMP6, CHN2, CHST9, CIART, CIB4, CILP2, CIMIP2C, CIROZ, CITED4, CKMT2, CKS1B, CLBA1, CLEC18A, CLIP4, CLK1, CLK2, CLPTM1L, CLTC, CMC1, CMC2, CMSS1, CMTR2, CNTD1, CNTNAP1, COA3, COASY, COIL, COL1A2, COL26A1, COL8A1, COMMD3, COMMD3-BMI1, COMP, COPA, COPB1, COPE, COPS2, COPS4, COPS6, COPS8, COPZ1, COQ2, COQ5, CORO7, CORO7-PAM16, COX11, COX6A1, CPLX1, CPNE1, CPOX, CPSF2, CPT1A, CPVL, CRACR2B, CREB5, CREBBP, CRHR1, CRIP2, CRISPLD1, CRLF1, CRLF3, CRTC1, CSDE1, CSE1L, CSNK1E, CSRP1, CST6, CTDNEP1, CTLA4, CTSD, CTSW, CUL5, CUX1, CXXC4, CYBRD1, CYP2D7, CYP51A1, DAND5, DAP3, DCAF17, DCAKD, DCBLD2, DCLRE1B, DCPH1, DCST2, DDA1, DDAH1, DDB1, DDR1, DDX10, DDX18, DDX46, DDX49, DDX51, DEAF1, DESI1, DFFA, DGKQ, DGLUCY, DHFR, DHPS, DHRS3, DHX29, DLGAP2, DLX1, DLX2, DNAAF19, DNAJA3, DNAJC1, DNAJC27, DNAL4, DNASE1, DNASE2, DNM2, DNMT3A, DPM3, DRAP1, DRD4, DUSP4, DYDC2, DYNC1H1, DYNC1I2, DYNLL1, DYNLRB2, E2F3, EBF1, EBLN1, ECT2, ECT2L, EDEM1, EDEM2, EDN1, EEF1AKMT2, EEF2, EFEMP2, EFNA1, EFNA3, EFNA4, EFR3B, EFTUD2, EHBP1L1, EHD1, EIF1AD, EIF2B4, EIF2S2, EIF3A, EIF3B, EIF3D, EIF3F, EIF3G, EIF3H, EIF3I, EIF4A3, ELK3, ELL, ENDOV, ENPP7, ENTREP3, EOMES, EPB41L4A, EPB41L5, EPS8L2, ERAP1, ERAP2, ERBB2, ERCC1, ERGIC2, ERH, ERLIN2, ESR1, ESRRG, ETF1, ETNK2, EVI2B, EWSR1, EXO1, EXOSC10, EXPH5, EZH1, FAM114A1, FAM149B1, FAM174B, FAM91A1, FANCC, FANCM, FAR2, FARSA, FAT4, FBH1, FBLN1, FBLN5, FBXO16, FBXO31, FBXO32, FBXO8, FBXW12, FBXW9, FDPS, FERMT1, FES, FGF10, FGFR2, FH, FIBP, FILIP1L, FIS1, FKBP8, FLACC1, FLI1, FLOT1, FMNL1, FMOD, FNDC3B, FOXC2, FOXI1, FOXL1, FRY, FSCN2, FSTL4, FTO, FTSJ3, FURIN, G6PC3, GABBR1, GAD1, GADD45GIP1, GAL, GALNT16, GAPT, GAR1, GATA3, GATAD1, GATAD2A, GATC, GATD1, GBA1, GCAT, GCDH, GCN1, GDAP2, GDF15, GDF9, GDI2, GET3, GFOD1, GFUS, GHDC, GHR, GHSR, GLI2, GLIS2, GMIP, GNL3, GOLGA5, GOLT1A, GON4L, GORASP2, GOSR1, GOT1L1, GPATCH2, GPBP1, GPBP1L1, GPCPD1, GPR156, GPR37L1, GPR68, GRHL2, GSDME, GSE1, GSK3B, GSTCD, GSTM1, GSTM2, GSTM3, GSTM4, GSTM5, GTF2IRD2B, GTF3C4, GTPBP1, GTPBP10, GTPBP3, H2AC20, H2AC21, H2AX, H2BC13, H2BC21, H2BC5, H4C13, H4C15, H4C16, HABP2, HAO2, HAPLN4, HAT1, HAUS8, HCFC1R1, HCN1, HCN3, HCRT, HDDC3, HEATR1, HELQ, HEPACAM2, HEXIM1, HIBADH, HIPK1, HJV, HLA-A, HLF, HMOX2, HNF4G, HNRNPC, HNRNPK, HNRNPM, HNRNPU, HOMER3, HOOK2, HPSE, HRAS, HRK, HROB, HS2ST1, HSCB, HSF2, HSPA13, HSPA4, HSPA9, HSPE1, HTRA1, HYCC2, ID4, IER2, IER3, IFI30, IFNE, IFNGR1, IFNGR2, IFT172, IGFBP5, IGSF21, IL15RA, IL2RA, IL6ST, IMP3, INF2, INHBB, INSL3, INTS12, INTS9, IPO9, IQCN, IRF1, IRF2, IRF8, IRGQ, IRX3, IRX4, IRX5, IRX6, ISL1, IST1, ISYNA1, ITGA10, ITGA6, ITPK1, ITPR1, ITSN2, IYD, JADE2, JAK1, JAK2, JAZF1, JOSD1, JUNB, JUND, KANSL1, KARS1, KAT5, KCNH4, KCNJ4, KCNK7, KCNN4, KCNQ1, KCNU1, KCTD1, KDM6B, KHDC4, KIF7, KISS1, KLC1, KLF1, KLF4, KLF5, KLHDC10, KLHDC4, KLHDC7A, KLHL18, KLHL26, KLHL38, KLHL42, KLHL5, KMO, KPNB1, KRAS, KREMEN1, KRIT1, KRTCAP2, KXD1, KYAT3, L3MBTL3, LAD1, LAMA2, LGALS3BP, LGMN, LGR6, LIN54, LIX1L, LMO4, LNP1, LPAR2, LPCAT1, LPCAT2, LRATD2, LRRC14B, LRRC2, LRRC25, LRRC37A, LRRC37A2, LRRC3B, LRRC41, LRRC56, LRRC8B, LRRD1, LRRIQ1, LRRN2, LSM11, LSM4, LSM6, LSP1, LTO1, LURAP1, LYL1, LYPD5, MACROD1, MAEA, MAFF, MAGI3, MAN1A2, MAN2B1, MAN2C1, MANSC4, MAP1LC3A, MAP1LC3B, MAP1LC3B2, MAP1S, MAP3K1, MAP3K11, MAPT, MASP2, MAST1, MAST3, MAU2, MBLAC2, MCC, MCHR1, MCM8, MCUR1, MDC1, MDM4, MED13L, MED21, MEF2B, MEFV, MEI1, MEOX1, MEP1B, METAP2, METTL5, METTL8, MICALL1, MIEF1, MIER3, MIPOL1, MKLN1, MKRN1, MLLT10, MLX, MMD, MMP24, MOAP1, MOB2, MPP4, MRE11, MRPL10, MRPL23, MRPL34, MRPL49, MRPS18C, MRPS30, MRPS31, MRPS35, MRTFA, MSI1, MSTO1, MTERF1, MTHFD1L, MTHFSD, MTMR11, MTREX, MTX1, MUC1, MUC2, MUC6, MUS81, MUTYH, MYC, MYCT1, MYEOV, MYO9B, MYRF, NACA, NACC1, NAGLU, NAPA, NAPG, NBEAL2, NBPF10, NBPF12, NCAN, NCOA1, NDUFA13, NDUFB1, NDUFB3, NEBL, NEDD8, NEK10, NET1, NF1, NF2, NFASC, NFE2L1, NFIX, NIBAN3, NIF3L1, NIT2, NKX2-1, NKX2-8, NLRC5, NMNAT1, NNT, NOL12, NOL7, NPAT, NPHP3, NPM1, NPTXR, NR1H3, NR2C2AP, NR2F1, NR2F6, NRBF2, NRIP1, NSF, NSMCE2, NSUN2, NSUN4, NTAQ1, NTHL1, NTN4, NUDT13, NUDT17, NUDT21, NUP107, NUP133, NUP205, NUP42, NUP54, NUP93, NUP98, NXF1, NXNL1, OCEL1, OGFOD1, OLA1, OPTC, OR14J1, OR2A7, OR2J2, ORC2, OSR1, OTUD7B, OVOL1, OXLD1, PABPN1, PACS1, PAIP1, PALB2, PALM3, PAM16, PAPPA, PAX9, PBRM1, PBX4, PCBD2, PCNP, PCNX3, PDCD1, PDCD5, PDE4D, PDE4DIP, PDLIM4, PDPK1, PDZK1, PEG10, PEX1, PEX11B, PEX14, PFDN2, PFKFB3, PGLS, PGPEP1, PHB1, PHB2, PHF5A, PHLDA3, PHTF1, PIAS3, PICK1, PIDD1, PIGH, PIK3C2B, PIK3CA, PIK3R3, PILRA, PILRB, PINLYP, PITPNB, PKD1, PKLR, PKP1, PLA2G1B, PLA2G6, PLAUR, PLD1, PLEKHA1, PLEKHA6, PLEKHD1, PLEKHF1, PLEKHH1, PLEKHH3, PLEKHM1, PLEKHO1, PLEKHS1, PLOD2, PLPBP, PLVAP, PMF1, PNPLA2, PNPO, PODXL, POGLUT3, POLR1G, POLR1H, POLR2D, POLR2F, POLR2I, POLR2J, POLR2L, POLR3C, POLR3G, POLR3GL, POMC, POMGNT1, PON2, PPA2, PPFIA1, PPIE, PPIL3, PPM1K, PPM1N, PPP1CB, PPP1R12B, PPP1R13L, PPP1R15B, PPP1R9A, PPP2R1A, PPP2R1B, PPP4R3A, PRC1, PRDX2, PRICKLE2, PRKAB2, PRKCQ, PRKRIP1, PRMT7, PRPF19, PRPF3, PRPF31, PRPF38A, PRPF8, PRUNE1, PSMA1, PSMA2, PSMA3, PSMA6, PSMB2, PSMB3, PSMB7, PSMB8, PSMB9, PSMC1, PSMC2, PSMC3IP, PSMC4, PSMD1, PSMD11, PSMD6, PSMD7, PSME3, PSORS1C1, PSORS1C2, PTDSS2, PTEN, PTGER1, PTH1R, PTHLH, PTPN22, PTPN23, PTPN4, PTPRK, PVR, PXN, PYY, RAB11FIP1, RAB35, RAB3A, RAB5C, RAD23A, RAD23B, RAD50, RAD51B, RAD51C, RAD54L, RALB, RAMP2, RAN, RANBP9, RAPGEF4, RARA, RASA2, RASA4, RASSF7, RB1, RBL2, RBM17, RBM19, RBM48, RBM4B, RBM6, RBM8A, RBMXL1, RBP7, RBX1, RCCD1, RECQL, RELA, RELL1, REN, RETREG1, RETREG3, REX1BD, RFX1, RFXANK, RGS17, RHBDD3, RHOD, RHOF, RIC8A, RIN3, RMND1, RNASEH2A, RNASEH2C, RNF115, RNF135, RNF139, RNF213, RNF7, RNPEP, RPA1, RPA2, RPGRIP1L, RPL10A, RPL11, RPL12, RPL13, RPL14, RPL18, RPL18A, RPL19, RPL23A, RPL24, RPL26, RPL27, RPL3, RPL31, RPL32, RPL34, RPL35, RPL36, RPL37, RPL37A, RPL38, RPL4, RPL5, RPL6, RPL7, RPL7A, RPLP0, RPLP2, RPN2, RPS11, RPS13, RPS14, RPS15, RPS15A, RPS17, RPS18, RPS19, RPS20, RPS23, RPS24, RPS27A, RPS3, RPS3A, RPS5, RPS6, RPS6KA5, RPS7, RPS8, RPS9, RPSA, RRM1, RSBN1, RTBDN, RTN2, RUMY2, RUSC1, RUVBL1, RUVBL2, SACK1A, SAMD3, SAMD9, SAMSN1, SART1, SCAMP3, SCAMP5, SCARA5, SCT, SCTR, SCYL1, SDC1, SDHA, SEC22B, SEC31A, SEM1, SETBP1, SETD2, SETD9, SF3A1, SF3A2, SF3B1, SF3B2, SF3B3, SF3B4, SF3B5, SFMBT2, SFPQ, SGCE, SGSM3, SH3TC2, SHISA8, SIPA1, SIRT4, SIRT5, SIVA1, SKIC8, SKIDA1, SLC12A7, SLC14A2, SLC16A1, SLC22A5, SLC25A12, SLC25A13, SLC25A17, SLC25A21, SLC25A22, SLC25A26, SLC25A42, SLC26A1, SLC27A1, SLC30A8, SLC37A3, SLC38A10, SLC39A9, SLC4A7, SLC50A1, SLC6A15, SLC6A18, SLC6A19, SLC6A2, SLC6A3, SLX4, SMAD4, SMARCAL1, SMC3, SMG9, SMIM7, SMIM8, SMN2, SNRNP200, SNRNP27, SNRPD1, SNRPD2, SNRPE, SNTN, SNU13, SNUPN, SNX32, SOX13, SOX4, SP3, SP5, SPATA17, SPATA18, SPC24, SPDYA, SPPL2C, SPRING1, SRCAP, SREBF2, SRFBP1, SRGAP2C, SRL, SRM, SRSF1, SRSF3, SRSF9, SSBP2, SSBP4, ST13, STAT1, STAT5A, STAT5B, STH, STK10, STK11, STK38L, STRADB, STT3B, STX10, STXBP4, SUB1, SUDS3, SUGP1, SUGP2, SULT4A1, SUN2, SUPT5H, SUPT6H, SUPV3L1, SURF1, SYCE2, SYMPK, SYNE1, SYNPR, SYT8, TAB2, TACC2, TALDO1, TAP1, TAP2, TAPBPL, TARDBP, TASOR2, TAX1BP1, TBC1D1, TBC1D16, TBC1D23, TBC1D24, TBC1D31, TBX3, TBX5, TC2N, TCAF1, TCF7L2, TEF, TEFM, TENT5A, TENT5C, TERT, TET2, TFAP4, TFG, TFIP11, TFPI2, TGFBR2, THBS3, THOC5, THOC7, TIMM10, TLCD5, TLK1, TLR1, TLR10, TM6SF2, TMC4, TMEM101, TMEM161A, TMEM167A, TMEM184B, TMEM185B, TMEM237, TMEM244, TMEM245, TMEM254, TMEM45A, TMEM59L, TMEM69, TMEM80, TMIE, TMPRSS6, TNC, TNFRSF13C, TNFSF10, TNNI1, TNNT3, TNPO2, TNS1, TOB2, TOMM70, TOP2B, TOX3, TP53, TP53BP1, TPP2, TRAK2, TRAP1, TRAPPC2L, TRIAP1, TRIL, TRIM26, TRIM27, TRIM32, TRIM33, TRIM4, TRIM46, TRIOBP, TRIP13, TRIP6, TRIR, TRMT1, TRMT61B, TRMU, TRPS1, TRPT1, TSPAN1, TSPAN19, TSPAN4, TSPAN5, TSSK6, TTC28, TTC7B, TTLL12, TUBA1B, TUBAL3, TUBG1, TUBG2, TUBGCP2, TXNIP, TYW2, U2AF1, U2AF2, UBA52, UBD, UBE2T, UBLCP1, UCN3, UNC13A, UNC45A, UPF1, UQCRH, UQCRQ, URI1, USHBP1, USP19, USP25, USP39, UVSSA, VANGL1, VASN, VASP, VCAN, VCP, VDAC1, VEZT, VGLL3, VPS25, VPS33B, VPS45, VPS51, VPS52, WARS2, WDR12, WDR43, WDR83, WDR83OS, WNK4, WNT3, WNT7B, XAB2, XBP1, XPNPEP3, XPO1, XRCC2, XRCC5, XRCC6, XRN1, YAP1, YBEY, YJEFN3, YJU2B, YWHAZ, YY1, ZBTB2, ZBTB38, ZBTB7B, ZC3H11A, ZC3HC1, ZCCHC10, ZCCHC24, ZCCHC9, ZFP36L1, ZFPM2, ZFR, ZFYVE26, ZHX1, ZHX2, ZKSCAN8, ZMIZ1, ZNF101, ZNF155, ZNF165, ZNF207, ZNF222, ZNF230, ZNF234, ZNF283, ZNF284, ZNF311, ZNF322, ZNF334, ZNF354A, ZNF404, ZNF500, ZNF506, ZNF697, ZNF703, ZNF714, ZNF75A, ZNF786, ZNF823, ZNF90, ZNF93, ZNRF3, ZSCAN23, ZSCAN29, ZSCAN31, ZSWIM5

Column: 41523_2025_888_MOESM4_ESM.xlsx-CRISPRko-Gene
Genes (1416): AAMP, ABHD8, ABI3BP, ABRAXAS1, ACAT1, ACO2, ACOT12, ACTN1, ADAM15, ADAM29, ADAMTS15, ADAMTS9, ADAP2, ADCY3, ADCY9, ADGRA2, ADGRD2, ADGRG7, ADIPOR1, ADRB3, ADSL, ADSS1, AFF4, AHI1, AHRR, AKAP1, AKAP12, AKAP7, AKAP9, AKR1C1, AKR1C2, AKR1C3, AKR1C4, AKR1C8, AKT1, AKTIP, ALK, ALS2CL, ALX1, AMDHD2, AMFR, ANKFN1, ANKIB1, ANKLE1, ANKRD16, ANKRD34A, ANKRD34B, ANKRD35, ANKRD55, ANO1, ANO8, ANP32E, ANXA11, ANXA13, AOPEP, AOX1, AP2A2, AP4B1, AP5B1, APC, APH1A, APLNR, APOBEC3A, APOBEC3B, APOBEC3D, APOBEC3F, APOC1, AQP4, AQR, ARCN1, ARHGAP18, ARHGAP27, ARHGAP32, ARHGDIB, ARHGEF19, ARID2, ARL17A, ARL17B, ARL8B, ARMC3, ARMC6, ARPC2, ARRDC3, ASB13, ASB4, ASCC2, ASCL2, ASTN2, ATAD2, ATAD5, ATE1, ATF4, ATF7IP, ATG10, ATM, ATP13A1, ATP2B4, ATP5F1A, ATP5ME, ATP6V0A1, ATR, ATXN1, ATXN10, ATXN7, AZGP1, AZI2, AZIN1, B2M, B3GNT2, B3GNT4, BABAM1, BAG3, BAIAP2L2, BANF1, BARX2, BAZ1B, BBS1, BBS2, BCKDHB, BCL2L15, BDH2, BECN1, BEST2, BHLHE40, BICDL1, BMI1, BOLA1, BORCS8, BORCS8-MEF2B, BRCA1, BRCA2, BRD9, BRF2, BRIP1, BRIX1, BRMS1, BTN2A1, BTN2A2, BTN3A1, BTN3A2, BZW1, C11orf65, C11orf68, C16orf95, C1QTNF1, C21orf91, C22orf31, C5orf15, CACNA1A, CADPS, CALML3, CALML5, CALR, CANT1, CAPNS2, CARD10, CASD1, CASKIN1, CASP10, CASP8, CASZ1, CATSPER2, CATSPERB, CATSPERT, CAVIN1, CBX2, CBX4, CBX6, CBX8, CBY1, CCDC117, CCDC12, CCDC127, CCDC170, CCDC18, CCDC38, CCDC40, CCDC43, CCDC87, CCDC88C, CCDC91, CCHCR1, CCND1, CCNE1, CCNF, CCR10, CCR2, CCT3, CCT4, CCT6A, CCT7, CCT8, CD151, CD160, CD2, CD274, CD58, CDC25A, CDC27, CDC40, CDC5L, CDCA7, CDCA7L, CDH1, CDH2, CDHR5, CDK4, CDK5RAP3, CDKAL1, CDKN2A, CDYL2, CEND1, CENPO, CENPS, CENPS-CORT, CES1, CFAP251, CFL1, CFLAR, CHD1L, CHD4, CHD9, CHEK1, CHEK2, CHID1, CHML, CHMP2A, CHMP6, CHN2, CHST9, CIART, CIB4, CILP2, CIMIP2C, CIROZ, CITED4, CKMT2, CKS1B, CLBA1, CLEC18A, CLIP4, CLK1, CLK2, CLPTM1L, CLTC, CMC1, CMC2, CMSS1, CMTR2, CNTD1, CNTNAP1, COA3, COASY, COIL, COL1A2, COL26A1, COL8A1, COMMD3, COMMD3-BMI1, COMP, COPA, COPB1, COPE, COPS2, COPS4, COPS6, COPS8, COPZ1, COQ2, COQ5, CORO7, CORO7-PAM16, COX11, COX6A1, CPLX1, CPNE1, CPOX, CPSF2, CPT1A, CPVL, CRACR2B, CREB5, CREBBP, CRHR1, CRIP2, CRISPLD1, CRLF1, CRLF3, CRTC1, CSDE1, CSE1L, CSNK1E, CSRP1, CST6, CTDNEP1, CTLA4, CTSD, CTSW, CUL5, CUX1, CXXC4, CYBRD1, CYP2D7, CYP51A1, DAND5, DAP3, DCAF17, DCAKD, DCBLD2, DCLRE1B, DCPH1, DCST2, DDA1, DDAH1, DDB1, DDR1, DDX10, DDX18, DDX46, DDX49, DDX51, DEAF1, DESI1, DFFA, DGKQ, DGLUCY, DHFR, DHPS, DHRS3, DHX29, DLGAP2, DLX1, DLX2, DNAAF19, DNAJA3, DNAJC1, DNAJC27, DNAL4, DNASE1, DNASE2, DNM2, DNMT3A, DPM3, DRAP1, DRD4, DUSP4, DYDC2, DYNC1H1, DYNC1I2, DYNLL1, DYNLRB2, E2F3, EBF1, EBLN1, ECT2, ECT2L, EDEM1, EDEM2, EDN1, EEF1AKMT2, EEF2, EFEMP2, EFNA1, EFNA3, EFNA4, EFR3B, EFTUD2, EHBP1L1, EHD1, EIF1AD, EIF2B4, EIF2S2, EIF3A, EIF3B, EIF3D, EIF3F, EIF3G, EIF3H, EIF3I, EIF4A3, ELK3, ELL, ENDOV, ENPP7, ENTREP3, EOMES, EP300, EPB41L4A, EPB41L5, EPS8L2, ERAP1, ERAP2, ERBB2, ERCC1, ERGIC2, ERH, ERLIN2, ESR1, ESRRG, ETF1, ETNK2, EVI2B, EWSR1, EXO1, EXOSC10, EXPH5, EZH1, FAM114A1, FAM149B1, FAM174B, FAM91A1, FANCC, FANCM, FAR2, FARSA, FAT4, FBH1, FBLN1, FBLN5, FBXO16, FBXO31, FBXO32, FBXO8, FBXW12, FBXW9, FDPS, FERMT1, FES, FGF10, FGFR2, FH, FIBP, FILIP1L, FIS1, FKBP8, FLACC1, FLI1, FLOT1, FMNL1, FMOD, FNDC3B, FOXA1, FOXC2, FOXI1, FOXL1, FRY, FSCN2, FSTL4, FTO, FTSJ3, FURIN, G6PC3, GABBR1, GAD1, GADD45GIP1, GAL, GALNT16, GAPT, GAR1, GATA3, GATAD1, GATAD2A, GATC, GATD1, GBA1, GCAT, GCDH, GCN1, GDAP2, GDF15, GDF9, GDI2, GET3, GFOD1, GFUS, GHDC, GHR, GHSR, GLI2, GLIS2, GMIP, GNL3, GOLGA5, GOLT1A, GON4L, GORASP2, GOSR1, GOT1L1, GPATCH2, GPBP1, GPBP1L1, GPCPD1, GPR156, GPR37L1, GPR68, GRHL2, GSDME, GSE1, GSK3B, GSTCD, GSTM1, GSTM2, GSTM3, GSTM4, GSTM5, GTF2IRD2B, GTF3C4, GTPBP1, GTPBP10, GTPBP3, H2AC20, H2AC21, H2AX, H2BC13, H2BC21, H2BC5, H4C13, H4C15, H4C16, HABP2, HAO2, HAPLN4, HAT1, HAUS8, HCFC1R1, HCN1, HCN3, HCRT, HDDC3, HEATR1, HELQ, HEPACAM2, HEXIM1, HIBADH, HIPK1, HJV, HLA-A, HLF, HMOX2, HNF4G, HNRNPC, HNRNPK, HNRNPM, HNRNPU, HOMER3, HOOK2, HPSE, HRAS, HRK, HROB, HS2ST1, HSCB, HSF2, HSPA13, HSPA4, HSPA9, HSPE1, HTRA1, HYCC2, ID4, IER2, IER3, IFI30, IFNE, IFNGR1, IFNGR2, IFT172, IGFBP5, IGSF21, IL15RA, IL2RA, IL6ST, IMP3, INF2, INHBB, INSL3, INTS12, INTS9, IPO9, IQCN, IRF1, IRF2, IRF8, IRGQ, IRX3, IRX4, IRX5, IRX6, ISL1, IST1, ISYNA1, ITGA10, ITGA6, ITPK1, ITPR1, ITSN2, IYD, JADE2, JAK1, JAK2, JAZF1, JOSD1, JUNB, JUND, KANSL1, KARS1, KAT5, KCNH4, KCNJ4, KCNK7, KCNN4, KCNQ1, KCNU1, KCTD1, KDM6B, KHDC4, KIF7, KISS1, KLC1, KLF1, KLF4, KLF5, KLHDC10, KLHDC4, KLHDC7A, KLHL18, KLHL26, KLHL38, KLHL42, KLHL5, KMO, KPNB1, KRAS, KREMEN1, KRIT1, KRTCAP2, KXD1, KYAT3, L3MBTL3, LAD1, LAMA2, LGALS3BP, LGMN, LGR6, LIN54, LIX1L, LMO4, LMX1B, LNP1, LPAR2, LPCAT1, LPCAT2, LRATD2, LRRC14B, LRRC2, LRRC25, LRRC37A, LRRC37A2, LRRC3B, LRRC41, LRRC56, LRRC8B, LRRD1, LRRIQ1, LRRN2, LSM11, LSM4, LSM6, LSP1, LTO1, LURAP1, LYL1, LYPD5, MACROD1, MAEA, MAFF, MAGI3, MAN1A2, MAN2B1, MAN2C1, MANSC4, MAP1LC3A, MAP1LC3B, MAP1LC3B2, MAP1S, MAP3K1, MAP3K11, MAPT, MARCHF11, MASP2, MAST1, MAST3, MAU2, MBLAC2, MCC, MCHR1, MCM8, MCUR1, MDC1, MDM4, MED13L, MED21, MEF2B, MEFV, MEI1, MEOX1, MEP1B, METAP2, METTL5, METTL8, MICALL1, MIEF1, MIER3, MIPOL1, MKLN1, MKRN1, MLLT10, MLX, MMD, MMP24, MOAP1, MOB2, MPP4, MRE11, MRPL10, MRPL23, MRPL34, MRPL49, MRPS18C, MRPS30, MRPS31, MRPS35, MRTFA, MSI1, MSTO1, MTERF1, MTHFD1L, MTHFSD, MTMR11, MTREX, MTX1, MUC1, MUC2, MUC6, MUS81, MUTYH, MYC, MYCT1, MYEOV, MYO9B, MYRF, NACA, NACC1, NAGLU, NAPA, NAPG, NBEAL2, NBPF10, NBPF12, NCAN, NCOA1, NDUFA13, NDUFB1, NDUFB3, NEBL, NEDD8, NEK10, NET1, NF1, NF2, NFASC, NFE2L1, NFIX, NIBAN3, NIF3L1, NIT2, NKX2-1, NKX2-8, NLRC5, NMNAT1, NNT, NOL12, NOL7, NPAT, NPHP3, NPM1, NPTXR, NR1H3, NR2C2AP, NR2F1, NR2F6, NRBF2, NRIP1, NSF, NSMCE2, NSUN2, NSUN4, NTAQ1, NTHL1, NTN4, NUDT13, NUDT17, NUDT21, NUP107, NUP133, NUP205, NUP42, NUP54, NUP93, NUP98, NXF1, NXNL1, OCEL1, OGFOD1, OLA1, OPTC, OR14J1, OR2A7, OR2J2, ORC2, OSR1, OTUD7B, OVOL1, OXLD1, PABPN1, PACS1, PAIP1, PALB2, PALM3, PAM16, PAPPA, PAX9, PBRM1, PBX4, PCBD2, PCNP, PCNX3, PDCD1, PDCD5, PDE4D, PDE4DIP, PDLIM4, PDPK1, PDZK1, PEG10, PEX1, PEX11B, PEX14, PFDN2, PFKFB3, PGLS, PGPEP1, PHB1, PHB2, PHF5A, PHLDA3, PHTF1, PIAS3, PICK1, PIDD1, PIGH, PIK3C2B, PIK3CA, PIK3R3, PILRA, PILRB, PINLYP, PITPNB, PKD1, PKLR, PKP1, PLA2G1B, PLA2G6, PLAUR, PLD1, PLEKHA1, PLEKHA6, PLEKHD1, PLEKHF1, PLEKHH1, PLEKHH3, PLEKHM1, PLEKHO1, PLEKHS1, PLOD2, PLPBP, PLVAP, PMF1, PNPLA2, PNPO, PODXL, POGLUT3, POLR1G, POLR1H, POLR2D, POLR2F, POLR2I, POLR2J, POLR2L, POLR3C, POLR3G, POLR3GL, POMC, POMGNT1, PON2, PPA2, PPFIA1, PPIE, PPIL3, PPM1K, PPM1N, PPP1CB, PPP1R12B, PPP1R13L, PPP1R15B, PPP1R9A, PPP2R1A, PPP2R1B, PPP4R3A, PRC1, PRDX2, PRICKLE2, PRKAB2, PRKCQ, PRKRIP1, PRMT7, PRPF19, PRPF3, PRPF31, PRPF38A, PRPF8, PRUNE1, PSMA1, PSMA2, PSMA3, PSMA6, PSMB2, PSMB3, PSMB7, PSMB8, PSMB9, PSMC1, PSMC2, PSMC3IP, PSMC4, PSMD1, PSMD11, PSMD6, PSMD7, PSME3, PSORS1C1, PSORS1C2, PTDSS2, PTEN, PTGER1, PTH1R, PTHLH, PTPN22, PTPN23, PTPN4, PTPRK, PVR, PXN, PYY, RAB11FIP1, RAB35, RAB3A, RAB5C, RAD23A, RAD23B, RAD50, RAD51B, RAD51C, RAD54L, RALB, RAMP2, RAN, RANBP9, RAPGEF4, RARA, RASA2, RASA4, RASSF7, RB1, RBL2, RBM17, RBM19, RBM48, RBM4B, RBM6, RBM8A, RBMXL1, RBP7, RBX1, RCCD1, RECQL, RELA, RELL1, REN, RETREG1, RETREG3, REX1BD, RFX1, RFXANK, RGS17, RHBDD3, RHOD, RHOF, RIC8A, RIN3, RMND1, RNASEH2A, RNASEH2C, RNF115, RNF135, RNF139, RNF213, RNF7, RNPEP, RPA1, RPA2, RPGRIP1L, RPL10A, RPL11, RPL12, RPL13, RPL14, RPL18, RPL18A, RPL19, RPL23A, RPL24, RPL26, RPL27, RPL3, RPL31, RPL32, RPL34, RPL35, RPL36, RPL37, RPL37A, RPL38, RPL4, RPL5, RPL6, RPL7, RPL7A, RPLP0, RPLP2, RPN2, RPS11, RPS13, RPS14, RPS15, RPS15A, RPS17, RPS18, RPS19, RPS20, RPS23, RPS24, RPS27A, RPS3, RPS3A, RPS5, RPS6, RPS6KA5, RPS7, RPS8, RPS9, RPSA, RRM1, RSBN1, RTBDN, RTN2, RUMY2, RUSC1, RUVBL1, RUVBL2, SACK1A, SAMD3, SAMD9, SAMSN1, SART1, SART3, SCAMP3, SCAMP5, SCARA5, SCT, SCTR, SCYL1, SDC1, SDHA, SDHB, SEC22B, SEC31A, SEM1, SEPTIN8, SETBP1, SETD2, SETD9, SF3A1, SF3A2, SF3B1, SF3B2, SF3B3, SF3B4, SF3B5, SFMBT2, SFPQ, SGCE, SGSM3, SH3TC2, SHISA8, SIPA1, SIRT4, SIRT5, SIVA1, SKIC8, SKIDA1, SLC12A7, SLC14A2, SLC16A1, SLC22A5, SLC25A12, SLC25A13, SLC25A17, SLC25A21, SLC25A22, SLC25A26, SLC25A42, SLC26A1, SLC27A1, SLC30A8, SLC37A3, SLC38A10, SLC39A9, SLC4A7, SLC50A1, SLC6A15, SLC6A18, SLC6A19, SLC6A2, SLC6A3, SLX4, SMAD4, SMARCAL1, SMC3, SMG9, SMIM7, SMIM8, SMN2, SNRNP200, SNRNP27, SNRPD1, SNRPD2, SNRPE, SNTN, SNU13, SNUPN, SNX32, SOX13, SOX4, SP3, SP5, SPATA17, SPATA18, SPC24, SPDEF, SPDYA, SPPL2C, SPRING1, SRCAP, SREBF2, SRFBP1, SRGAP2C, SRL, SRM, SRSF1, SRSF3, SRSF9, SSBP2, SSBP4, ST13, STAT1, STAT5A, STAT5B, STH, STK10, STK11, STK38L, STRADB, STT3B, STX10, STXBP4, SUB1, SUDS3, SUGP1, SUGP2, SULT4A1, SUN2, SUPT5H, SUPT6H, SUPV3L1, SURF1, SYCE2, SYMPK, SYNE1, SYNPR, SYT8, TAB2, TACC2, TALDO1, TAP1, TAP2, TAPBPL, TARDBP, TASOR2, TAX1BP1, TBC1D1, TBC1D16, TBC1D23, TBC1D24, TBC1D31, TBX3, TBX5, TC2N, TCAF1, TCF7L2, TEF, TEFM, TENT5A, TENT5C, TERT, TET2, TFAP2A, TFAP2C, TFAP4, TFG, TFIP11, TFPI2, TGFBR2, THBS3, THOC5, THOC7, TIMM10, TLCD5, TLK1, TLR1, TLR10, TM6SF2, TMC4, TMEM101, TMEM161A, TMEM167A, TMEM184B, TMEM185B, TMEM237, TMEM244, TMEM245, TMEM254, TMEM45A, TMEM59L, TMEM69, TMEM80, TMIE, TMPRSS6, TNC, TNFRSF13C, TNFSF10, TNNI1, TNNT3, TNPO2, TNS1, TOB2, TOMM70, TOP2B, TOX3, TP53, TP53BP1, TPP2, TRAK2, TRAP1, TRAPPC2L, TRIAP1, TRIL, TRIM26, TRIM27, TRIM32, TRIM33, TRIM4, TRIM46, TRIOBP, TRIP13, TRIP6, TRIR, TRMT1, TRMT61B, TRMU, TRPS1, TRPT1, TSPAN1, TSPAN19, TSPAN4, TSPAN5, TSSK6, TTC28, TTC7B, TTLL12, TUBA1B, TUBAL3, TUBG1, TUBG2, TUBGCP2, TXNIP, TYW2, U2AF1, U2AF2, UBA52, UBD, UBE2T, UBLCP1, UCN3, UNC13A, UNC45A, UPF1, UQCRH, UQCRQ, URI1, USHBP1, USP19, USP25, USP39, UVSSA, VANGL1, VASN, VASP, VCAN, VCP, VDAC1, VEZT, VGLL3, VPS25, VPS33B, VPS45, VPS51, VPS52, WARS2, WDR12, WDR43, WDR83, WDR83OS, WNK4, WNT3, WNT7B, XAB2, XBP1, XPNPEP3, XPO1, XRCC2, XRCC5, XRCC6, XRN1, YAP1, YBEY, YJEFN3, YJU2B, YWHAZ, YY1, ZBTB2, ZBTB38, ZBTB7B, ZC3H11A, ZC3HC1, ZCCHC10, ZCCHC24, ZCCHC9, ZFP36L1, ZFPM2, ZFR, ZFYVE26, ZHX1, ZHX2, ZKSCAN8, ZMIZ1, ZNF101, ZNF155, ZNF165, ZNF207, ZNF222, ZNF230, ZNF234, ZNF283, ZNF284, ZNF311, ZNF322, ZNF334, ZNF354A, ZNF404, ZNF500, ZNF506, ZNF652, ZNF697, ZNF703, ZNF714, ZNF75A, ZNF786, ZNF823, ZNF90, ZNF93, ZNRF3, ZSCAN23, ZSCAN29, ZSCAN31, ZSWIM5
